Source: Rummagene, which extracts columns of genes from supplementary tables. Genes are given as human symbols even where the study used another organism, and not in the table's order.

Genes (5): C12orf57, C6, C7, C9, SUPT20H
Column: RA-015-D5RA01611H-s001.pdf-2-Atom_3

Paper: PMC12377312
